Paper: PMC12261305
Gene lists read by software from the paper's tables and supplementary files (Rummagene). Names were converted to human gene symbols, whatever the organism studied; row order is not kept.

Column: v1.xml-Table_2-Altered_pathway_function
Genes (22): PIK3CA, ATM, FGF5, RB1, TERT, CCND1, CCNE1, IGF1R, APC, KEAP1, ARID2, BRAF, FGFR4, PTEN, FGFR2, KMT2A, KMT2C, CDKN2A, CDKN1A, ARID1B, IRF2, AXIN1
